Paper: PMC11213511
Gene lists read by software from the paper's tables and supplementary files (Rummagene). Names were converted to human gene symbols, whatever the organism studied; row order is not kept.

Column: jci-134-177270-s167.xlsx-oncogenes_and_tumor_suppressors-Supplementary_Table_1_List_of_tumor_suppressors_and_oncogenes
Genes (82): AMER1, APC, ASXL1, ATM, BLM, BMPR1A, BRCA1, BRCA2, BRIP1, BUB1B, CBLB, CBLC, CDC73, CDH1, CDKN2A, CDKN2C, CHEK2, CYLD, DDB2, DICER1, EP300, ERCC2, ERCC3, ERCC4, ERCC5, EXT1, EXT2, FANCA, FANCC, FANCD2, FANCE, FANCF, FANCG, FAS, FBXW7, FH, GATA3, HNF1A, KDM5C, KDM6A, KLF6, MAP2K4, MEN1, MLH1, MSH2, MSH6, MUTYH, NBN, NF1, NF2, PALB2, PHOX2B, PIK3R1, PMS1, PMS2, PRF1, PTCH1, PTEN, RB1, RECQL4, SBDS, SDHAF2, SDHB, SDHC, SDHD, SETD2, SMAD4, SMARCA4, SMARCB1, SOCS1, STK11, SUFU, TET2, TNFAIP3, TP53, TSC1, TSC2, VHL, WRN, WT1, XPA, XPC

Column: jci-134-177270-s167.xlsx-oncogenes_and_tumor_suppressors-Unnamed_1
Genes (323): ABI1, ABL1, ABL2, ACKR3, ACSL3, ACSL6, AFDN, AFF1, AFF3, AFF4, AKAP9, AKT1, AKT2, ALK, ARHGAP26, ARHGEF12, ARNT, ASPSCR1, ATF1, ATIC, BCL10, BCL11A, BCL11B, BCL2, BCL3, BCL6, BCL7A, BCL9, BCR, BIRC3, BRAF, BRD3, BRD4, BTG1, CANT1, CARD11, CARS1, CBFA2T3, CBFB, CCDC6, CCNB1IP1, CCND1, CCND2, CCND3, CD74, CD79A, CD79B, CDH11, CDK4, CDK6, CDX2, CEBPA, CEP43, CHCHD7, CHIC2, CHN1, CIC, CIITA, CLP1, CLTC, CLTCL1, CNBP, CNTRL, COL1A1, COX6C, CREB1, CREB3L2, CREBBP, CRLF2, CRTC1, CRTC3, CTNNB1, DDIT3, DDX10, DDX5, DDX6, DEK, DUX4, EGFR, EIF4A2, ELF4, ELK4, ELL, ELN, EML4, EPS15, ERBB2, ERC1, ERG, ETV1, ETV4, ETV5, ETV6, EWSR1, FCGR2B, FCRL4, FEV, FGFR1, FGFR2, FGFR3, FIP1L1, FLI1, FLT3, FNBP1, FOXL2, FOXO1, FOXO3, FOXO4, FOXP1, FSTL3, FUS, GAS7, GATA1, GATA2, GMPS, GNAQ, GNAS, GOLGA5, GOPC, GPHN, H4C9, HERPUD1, HIP1, HLF, HMGA1, HMGA2, HNRNPA2B1, HOOK3, HOXA11, HOXA13, HOXA9, HOXC11, HOXC13, HOXD11, HOXD13, HRAS, HSP90AA1, HSP90AB1, IDH1, IDH2, IKZF1, IL2, IL21R, IL6ST, IRF4, ITK, JAK1, JAK2, JAK3, JAZF1, JUN, KAT6A, KAT6B, KDM5A, KDR, KDSR, KIAA1549, KIT, KLK2, KMT2A, KNL1, KRAS, KTN1, LASP1, LCK, LCP1, LHFPL6, LIFR, LMO1, LMO2, LPP, LYL1, MAF, MAFB, MALT1, MAML2, MDM2, MDM4, MECOM, MET, MITF, MLF1, MLLT1, MLLT10, MLLT11, MLLT3, MLLT6, MN1, MNX1, MPL, MRTFA, MSI2, MSN, MTCP1, MUC1, MYB, MYC, MYCL, MYCN, MYH11, MYH9, NACA, NCKIPSD, NCOA1, NCOA2, NCOA4, NFIB, NFKB2, NIN, NONO, NOTCH1, NOTCH2, NPM1, NR4A3, NRAS, NSD1, NSD2, NSD3, NTRK1, NTRK3, NUMA1, NUP214, NUP98, NUTM1, OLIG2, OMD, P2RY8, PAFAH1B2, PATZ1, PAX3, PAX5, PAX7, PAX8, PBX1, PCM1, PCSK7, PDE4DIP, PDGFB, PDGFRA, PDGFRB, PER1, PICALM, PIK3CA, PIM1, PLAG1, PML, POU2AF1, POU5F1, PPARG, PRCC, PRDM16, PRRX1, PSIP1, PTPN11, RABEP1, RAD51B, RAF1, RANBP17, RAP1GDS1, RARA, RBM15, REL, RET, RHOH, RNF213, ROS1, RPL22, RPN1, RUNX1, RUNX1T1, SEPTIN5, SEPTIN6, SEPTIN9, SET, SFPQ, SH3GL1, SLC45A3, SMO, SPECC1, SRGAP3, SRSF3, SS18, SS18L1, SSX1, SSX2, SSX4, STIL, SUZ12, SYK, TAF15, TAL1, TAL2, TCEA1, TCF12, TCF3, TCL1A, TET1, TFE3, TFEB, TFG, TFPT, TFRC, THRAP3, TLX1, TLX3, TMPRSS2, TNFRSF17, TOP1, TPM3, TPM4, TPR, TRIM24, TRIM27, TRIM33, TRIP11, TSHR, TTL, USP6, ZBTB16, ZMYM2, ZNF331, ZNF384, ZNF521
